Paper: PMC10216487
Source: Rummagene, which extracts columns of genes from supplementary tables. Genes are given as human symbols even where the study used another organism, and not in the table's order.

Column: cancers-15-02805.pdf-1-Candidate
Genes (9): NFYB FXR1 ATXN1L RASA1 ZCCHC12 KANK1 SPPL3 DUSP6 BECN1
